Gene lists read by software from the paper's tables and supplementary files (Rummagene). Names were converted to human gene symbols, whatever the organism studied; row order is not kept.

Genes (13): ARL15 FTO GCKR IGF1 IRS1 KLF14 MC4R MSMO1 NAT2 PPARG TCERG1L TCF7L2 TMEM163
Column: v1.xml-Table_2-Nearest_Gene

Paper: PMC7936951
